Paper: PMC4808243
Gene lists read by software from the paper's tables and supplementary files (Rummagene). Names were converted to human gene symbols, whatever the organism studied; row order is not kept.

Column: v1.xml-Table_2-Unnamed_0
Genes (18): CCL3, LCP1, TREM1, RGS2, CCL18, IL1RN, HES1, IL7R, PTGDS, IER5L, SERPINA1, FADS1, APLN, FCN1, FCGR3A, CXCL8, PPARG, FCGR3B
